Gene lists read by software from the paper's tables and supplementary files (Rummagene). Names were converted to human gene symbols, whatever the organism studied; row order is not kept.

Genes (10): ANK2, PHF12, CREBBP, TBL1XR1, TCF7L2, TCF4, CTNNB1, PHF21A, SIN3A, DYNC1H1
Column: BRB3-13-e3273.nxml--APPIN1
Caption: highly connected proteins, referred to as hub proteins, are listed in Table 5A and **B**  The highest degree proteins in circadian and combined circadian–autism protein–protein interaction (PPI) networksHubProtUBE2BUBE2CRPL14RPS23RPS5GNG2CSNK1ERPS25CREBBPCTNNB1

Genes (10): UBA52, RPS27A, RPS8, RPS2, RPS16, RPS6, UBC, RPS3, UBB, RPSA
Column: BRB3-13-e3273.nxml--APPIN3

Genes (10): HRAS, QPRT, APC, STX1A, CREBBP, SHANK2, ANK2, NRXN1, DLG2, CTNNB1
Column: BRB3-13-e3273.nxml--APPIN5

Genes (10): SIN3A, STX1A, CTNNB1, SEPTIN6, TCF4, SNAP29, CREBBP, PSME3, DYNC1H1, CTBP1
Column: BRB3-13-e3273.nxml--Unnamed_6

Genes (10): SNAP29, DLG2, CTNNB1, STX1A, EIF4E, HRAS, CTBP1, DYNC1H1, CREBBP, NRXN1
Column: BRB3-13-e3273.nxml--Unnamed_8

Genes (10): GNGT1, GNB3, RPS12, GNB4, UBC, RPS27A, UBB, RPS16, GNB5, TRIM28
Column: BRB3-13-e3273.nxml--CPPIN1

Genes (10): RPL3, CSNK1E, UBE2B, RPL21, RPS5, UBE2C, RPL14, CSNK1D, RPS23, RPS25
Column: BRB3-13-e3273.nxml--CAPPIN

Genes (10): CREBBP, RPS25, RPS5, CTNNB1, RPL14, RPS23, UBE2C, GNG2, UBE2B, CSNK1E
Column: BRB3-13-e3273.nxml--Unnamed_4

Paper: PMC10726833
